Paper: PMC12719649
Gene lists read by software from the paper's tables and supplementary files (Rummagene). Names were converted to human gene symbols, whatever the organism studied; row order is not kept.

Column: mmc5.pdf-4-RPB1-8WG16
Genes (5): MED26 MED17 MED14 MED6 MED4

Column: mmc5.pdf-4-MED14
Genes (5): MED26 MED17 MED6 POLR2F MED4
